Gene lists read by software from the paper's tables and supplementary files (Rummagene). Names were converted to human gene symbols, whatever the organism studied; row order is not kept.

Genes (24): SRC, HRAS, NOTCH1, INS, MTOR, MAPK1, MAPK3, AKT1, VEGFA, ALB, CCND1, CDH1, IL6, EGF, JUN, EGFR, MYC, IGF1, GAPDH, CTNNB1, TNF, TP53, PTEN, PIK3CA
Column: GHFBB-10-S085.nxml--Unnamed_0
Caption: with their centrality parameters such as degree, betweenness centrality and closeness centrality tabulated in **table 1**  The 24 crucial nodes related to the PPI network of pancreatic adenocarcinoma are presented. D, BC and CC are abbreviations of degree, betweenness centrality and closeness centrality respectivelyTP53GAPDHVEGFAAKT1ALBEGFRMYCEGFINSPIK3CAJUNIL6SRCHRASMAPK1CCND1CDH1TNFMAPK3IGF1PTENCTNNB1NOTCH1MTOR

Paper: PMC5838186
